Source: Rummagene, which extracts columns of genes from supplementary tables. Genes are given as human symbols even where the study used another organism, and not in the table's order.

Genes (22): ACSL1, DGAT2, EGLN1, ETS2, FLOT2, GLT1D1, KLHL2, MCTP2, MGAM, NFIL3, PFKFB4, PHC2, PPP1R3B, PYGL, RALGAPA2, RNF24, SPI1, SRPK1, STX3, SULT1B1, UBXN2B, WDFY3
Column: nihms-1871387.nxml--DC-Grey60_Hubs
Caption: Protein Binding and Nucleotide Binding (STables 4JK). Hub genes by module are presented in **Table 2**  Hub Genes for the 2 modules significant for Deep ICH and 5 modules significant for Lobar ICHAL136982.6BDP1PBMS1P3BMS1P4CNOT6LCNOT6LP1ELP1G3BP1GLSHNRNPH1ITGA4KDM2BMCM3MRPS31P5MTRMTX3NUP155PDS5ASYNCRIPTARDBPTRAJ21

Genes (23): ACSL3, ADAM9, AGFG1, BNIP2, CD63, CLEC4D, CNIH4, ERLIN1, GYG1, HGF, HK3, HP, HPR, LAMTOR5, MCEMP1, ORM1, PPP1R3D, RAB5IF, SERPINB1, SH3GLB1, SOCS3, UGCG, WSB1
Column: nihms-1871387.nxml--DC-LightGreen_Hubs

Genes (16): ANK1, AP2A1, ASCC2, BAG6, DPM2, EIF1B, EIF2AK1, EPB42, FECH, GATA1, GMPR, GUCD1, HAGH, HDGF, HK1, MIMS2
Column: nihms-1871387.nxml--LC-Black_Hubs

Genes (16): MAF1, MPP1, RNF123, SELENBP1, SIAH2, SLC4A1, SPTB, STRADB, TANGO2, TMEM63B, TMOD1, TNS1, TRAK2, TRIM58, UBXN6, VTI1B
Column: nihms-1871387.nxml--LC-DarkGreen_Hubs

Genes (17): APC, BCL10, CHUK, CUL4B, CYB5R4, DCP2, FNIP1, KBTBD2, PPP4R1, RNF149, RRM2B, SAMD8, SPOPL, STAG2, STX7, STXBP3, ZFYVE16
Column: nihms-1871387.nxml--LC-Grey60_Hubs

Genes (17): AP3S1, ATG3, CAPZA1, CAPZA2, CLIC1, DCPH1, DYNLT1, HSBP1, MIER1, MOB4, MS4A6A, RNFT1, SLC35A1, SNX6, STARD3NL, UBA3, ZFAND6
Column: nihms-1871387.nxml--LC-Pink_Hubs

Genes (14): ACSL1, ANXA3, B3GNT5, BCL6, CA4, CAMKK2, CCPG1, CMTM1, DOK3, ETS2, GPAT3, IFNGR2, IL1R1, KLHL2
Column: nihms-1871387.nxml--LC-RoyalBlue_Hubs

Genes (15): MAPK14, MCTP1, MCTP2, MGAM, NLRC4, PPP1R3B, PPP1R3D, PRKCD, PYGL, RALB, STX3, SULT1B1, TPD52L2, UBXN2B, WDFY3
Column: nihms-1871387.nxml--Unnamed_7

Genes (14): CNOT6L, ELP1, G3BP1, GLS, HNRNPH1, ITGA4, KDM2B, MCM3, MTR, MTX3, NUP155, PDS5A, SYNCRIP, TARDBP
Column: nihms-1871387.nxml--Unnamed_8

Genes (608): AAK1, ABCA2, ABL2, ABLIM1, ACAA1, ACER3, ACSL3, ACSL4, ACVR1B, ADAM17, ADAM9, ADAP2, AGAP6, AGFG1, AGK, AGPAT2, AKAP9, AKIRIN2, ANAPC1, ANAPC13, ANKRD36, ANKRD36C, ANP32D, ANTXRL, ANXA3, APMAP, APOL3, ARG1, ARHGAP27, ARHGEF3, ARHGEF40, ARHGEF6, ARHGEF9, ARID2, ARL11, ARL4C, ARL8A, ASGR2, ASPH, ATG3, ATOX1, ATP11A, ATP11B, ATP6V1C1, ATP8B2, ATR, B3GNT5, BABAM2, BAZ1A, BCAS3, BCL10, BCL2A1, BICD2, BIRC6, BIVM-ERCC5, BKGD, BLTP3B, BNIP2, BNIP3, BST1, BTN3A1, BTN3A3, C18orf32, C3orf62, C4orf46, C7orf25, C9orf72, CA4, CA5B, CAB39, CAMK4, CAMKK2, CAPZA1, CAPZA2, CASP4, CASP5, CBLB, CBX5, CCDC126, CCDC71L, CCDC88C, CCND2, CCPG1, CCR7, CD163, CD177, CD2, CD226, CD247, CD27, CD28, CD38, CD3E, CD3G, CD40LG, CD5, CD58, CD59, CD6, CD63, CD84, CD96, CDC25B, CDC42EP3, CDC42SE2, CDIP1, CEBPA, CEBPB, CEBPD, CERT1, CGAS, CHD3, CHIA, CHMP2B, CHUK, CIRBP, CKLF, CKLF-CMTM1, CLEC2D, CLEC4D, CLEC5A, CLIC1, CMTM1, CMTM6, CNEP1R1, CNIH4, CNOT6L, COG1, COQ10B, CRK, CUX1, CXCL16, CYFIP2, CYP1B1, CYRIB, DCAF1, DCAF16, DCP2, DDAH2, DDB1, DDI2, DDX24, DDX59, DEGS1, DENND10, DENND2D, DENND4C, DGKA, DHRS7, DISC1, DMXL2, DNAJA1, DNASE1L1, DOCK10, DOCK9, DPH3, DPP4, DPY19L1, DUSP22, DYNLT1, EBLN2, ECT2, EEIG1, EHBP1L1, EIF3B, EIF4E3, ELK4, ELP3, ENOSF1, EP400, EPB41L2, ERCC5, ERGIC2, ERLIN1, ESYT1, ETS1, ETS2, EVI2A, EVL, EXOC3L4, EXOC6, F5, FAM217B, FAR1, FBXL5, FCMR, FGD4, FLOT2, FLT3LG, FNBP4, FOXP1, FPGT, FRAT1, FUBP3, FUT7, GABPB2, GADD45A, GALNT3, GALNT4, GAS7, GASK1B, GATA3, GBP4, GCA, GCSAM, GLCCI1, GLOD4, GLRX, GMFB, GNAI3, GNB2, GNG10, GOLGA8B, GPATCH8, GPHRB, GPR174, GRAP2, GRB10, GRB2, GYG1, H2BC18, HAUS4, HDAC4, HDLBP, HEATR1, HGF, HHEX, HIPK3, HK3, HMGB2, HNMT, HPSE, HSBP1, HUWE1, HYAL2, HYCC2, IARS1, IDH1, IDI1, IFNGR1, IFNGR2, IKZF3, IL10RB, IL18R1, IL4R, IL7R, IMPA2, IMPDH1, INPP4B, INTS8, IRAG1, IRAK3, IRAK4, IRF2BPL, IRF5, ITGA6, ITGAM, ITK, ITPRID2, JAK2, JUNB, KAT6B, KAT7, KATNBL1, KBTBD2, KCNA3, KIF1B, KIF2A, KIF5B, KLHL2, KLHL8, KMT2A, LANCL1, LAT, LAX1, LBH, LCK, LDHB, LEF1, LIG4, LILRA5, LILRA6, LILRB3, LILRB4, LMAN1, LMNB1, LPIN1, LRBA, LRRC70, LRRFIP2, LSMEM1, LTA4H, LY9, LY96, LYPLA1, MAGED1, MAP3K8, MAPK14, MARCHF5, MBD2, MBNL2, MCEMP1, MCMBP, MCTP1, MEF2A, METTL9, MGA, MGAM2, MICAL1, MIER1, MKNK1, MMADHC, MORC2, MPRIP, MRPL2, MSL3, MTERF4, MTMR6, MTR, MTX1, MXD3, MYCBP2, MYLIP, NANS, NAT1, NBEAL2, NCAPD3, NCOR2, NDST2, NDUFB3, NELL2, NFATC2, NFATC3, NFIL3, NFKBIA, NFKBIZ, NFX1, NIPAL3, NKRF, NKTR, NLRC4, NLRP3, NOL9, NOLC1, NOMO2, NOMO3, NPAT, NPTN, NQO2, NUB1, NUDT16, NUMA1, NUP155, NUP205, NUP93, OAT, OGFOD1, OSTM1, OTUD4, OTULINL, OXNAD1, PABPC1, PABPC3, PAFAH2, PARP15, PATJ, PCBP2, PCMTD2, PCNX2, PCNX4, PCSK7, PDCD4, PDE4DIP, PDXK, PFKFB2, PFKFB3, PFKFB4, PGM2, PGS1, PHF14, PHTF1, PIK3AP1, PIK3R1, PLBD1, PLCG1, PLEKHA1, PLK3, PMS2, POLG2, POR, PPP1R12A, PPP1R3B, PPP1R3D, PPP2R3C, PRKACB, PRKCH, PRKCQ, PRR13, PSIP1, PTPN12, PTPN4, PTPRF, PXK, QPCTL, RAB1A, RAB24, RAB27A, RAB2A, RAB36, RAB43, RAB5IF, RABGEF1, RALB, RALGAPA2, RAP2C, RASGRP1, RBMS1, RCAN3, RELT, RGS18, RHOF, RHOH, RHOT1, RIT1, RMDN3, RNF146, RNF149, RNFT1, ROCK1, RPA1, RPS4X, RRM1, RSBN1, RTN4, RTTN, S100A4, S100A6, S100A8, S100A9, S1PR4, SAMD8, SAMSN1, SAP30L, SAT1, SATB1, SBNO2, SCML4, SCPEP1, SDE2, SDF2, SELENOT, SEPTIN1, SEPTIN6, SEPTIN9, SERINC5, SERPINB1, SERTAD3, SF3B3, SFT2D1, SFXN5, SH3GLB1, SHPRH, SIDT1, SIN3A, SIPA1L2, SLAMF6, SLC12A9, SLC16A6, SLC25A24, SLC25A40, SLC31A2, SLC35A1, SLC36A4, SLC37A3, SLC38A1, SLC49A4, SLC4A7, SLC7A6, SLC9D1, SLFN5, SMPDL3A, SNRNP200, SNX10, SOCS3, SORT1, SOS1, SP140, SPI1, SPOCK2, SPPL2A, SPTAN1, SPTBN1, SPTLC2, SQOR, SRPK1, SRSF11, SRSF8, SSH1, ST3GAL1, ST3GAL4, ST6GAL1, STAB1, STARD3NL, STAT4, STT3A, STX10, STX12, STX17, STX7, SUMF2, SUPT4H1, SYCP2, SYNRG, TAB1, TARS3, TASL, TASOR2, TBC1D2, TBCK, TC2N, TCAIM, TCF7, TDP1, TENT4A, TESPA1, TGFBR1, TGFBR3, TIFA, TIPARP, TLE5, TLR1, TLR2, TLR4, TLR5, TLR8, TMBIM4, TMEM144, TMEM150B, TMEM165, TMEM167A, TMEM216, TMEM260, TMEM263, TMEM33, TMEM70, TNFSF10, TNIK, TNRC6A, TNRC6C, TP53I11, TPD52L2, TRAF1, TRAF3, TRAF5, TRANK1, TRAT1, TRERF1, TRIM25, TRIM27, TRIQK, TRMT2B, TRRAP, TSC1, TSEN34, TSPAN2, TSPO, TTC17, TTC3, TUBB, TUFT1, TXK, UBASH3A, UBE2J1, UBE2W, UGCG, UPP1, USP24, USP37, UTRN, VAPA, VASP, VAV3, VMP1, VNN1, VOPP1, VPS13A, VSIG1, VSIG10L, WSB1, WWP1, YIPF1, YLPM1, ZAP70, ZBED11, ZBTB40, ZDHHC20, ZFYVE16, ZKSCAN8, ZMPSTE24, ZMYND11, ZMYND8, ZNF230, ZNF267, ZNF337, ZNF438, ZNF485, ZNF507, ZNF664
Column: NIHMS1871387-supplement-4.xlsx-1_Group_PerGene_Lists-STable_1_Group_Per-Gene_List_Membership_and_Statistics
Caption: genes was 774 genes (Deep ICH DEGs; hereafter called DeepPerGene) (Fig. 1A; SFigure 2A; **STable 1A**)

Genes (1980): ABCA1, ABCC4, ABCF1, ABHD13, ABHD17A, ABHD3, ABHD5, ABI1, ABITRAM, ABO, ACAA1, ACAD11, ACAP1, ACAP2, ACER3, ACKR1, ACOT9, ACOX1, ACP1, ACP3, ACSL1, ACSL3, ACSL4, ACTG2, ACTN3, ACTR10, ACTR3, ADAM10, ADAM17, ADAM19, ADAM8, ADAM9, ADAP1, ADAP2, ADARB1, ADAT1, ADCY7, ADD1, ADGRE1, ADGRE5, ADGRG3, ADIPOR1, ADM, ADORA2A, ADPGK, AFG2B, AFTPH, AGAP5, AGFG1, AGO2, AGO4, AGPAT2, AGPAT3, AGTPBP1, AHSP, AICDA, AIDA, AK1, AKAP10, AKIRIN2, AKT1, AKT2, ALAS2, ALDH2, ALDH5A1, ALG10, ALG10B, ALOX5, ALPK1, ALPL, AMFR, AMN1, AMPD3, ANK1, ANKRD34B, ANKRD9, ANP32A, ANP32B, ANTXR2, ANXA3, ANXA4, ANXA5, AOAH, AP1B1, AP2A1, AP2B1, AP2M1, AP2S1, AP3M2, AP3S1, AP3S2, APAF1, APBB1IP, APC, APLP2, APMAP, APOBEC3A, APOBEC3B, APP, APPL2, AQP9, ARAP1, ARAP3, ARF6, ARFGAP1, ARFGAP3, ARFIP1, ARG1, ARHGAP19, ARHGAP26, ARHGAP27, ARHGEF11, ARHGEF12, ARHGEF40, ARHGEF6, ARHGEF9, ARID4A, ARID5A, ARL11, ARL17A, ARL8A, ARL8B, ARLN, ARMC10, ARPC1A, ARPC3, ARPC4, ARPC4-TTLL3, ARPC5, ARPIN-AP3S2, ARRDC4, ASAH1, ASAP1, ASCC2, ASDURF, ASGR2, ASPH, ATF6, ATF7IP2, ATG12, ATG3, ATG7, ATG9A, ATL3, ATP11A, ATP11B, ATP2A2, ATP2B4, ATP5F1E, ATP6AP2, ATP6V0A2, ATP6V1A, ATP6V1B2, ATP6V1C1, ATP6V1D, ATP7A, ATP8B2, ATP9B, ATR, ATXN2L, ATXN7L3, AVIL, AVL9, AZI2, B3GNT5, B4GALT1, B4GALT3, B4GALT5, BABAM1, BACH1, BAG1, BAG6, BAZ1A, BAZ2B, BBOF1, BBS2, BCAP29, BCL10, BCL2A1, BCL2L1, BCL2L11, BCL2L13, BCL6, BECN1, BHLHA15, BICD2, BIN1, BIN3, BIRC3, BKGD, BLOC1S2, BLTP3B, BLVRB, BLZF1, BNIP2, BNIP3L, BOD1L1, BORCS8, BORCS8-MEF2B, BPGM, BRAF, BRAP, BRD10, BRD4, BRI3, BROX, BRWD3, BSDC1, BSG, BST1, BTF3, BTG2, BTK, BTN2A1, BTN3A1, BTN3A2, BTNL8, BUD31, C11orf52, C18orf32, C19orf38, C1GALT1C1, C1RL, C1orf198, C2CD5, C4orf33, C5AR2, C7orf25, C9orf72, CA1, CA2, CA4, CAB39, CACUL1, CALCOCO2, CALM2, CALM3, CAMK2D, CAMKK2, CAMLG, CAND1, CAP1, CAPG, CAPRIN2, CAPZA1, CAPZA2, CARD16, CARD19, CARD8, CARHSP1, CARM1, CARS1, CARS2, CASK, CASP1, CASP3, CASP4, CASP5, CAT, CBX3, CCDC126, CCDC186, CCDC47, CCDC66, CCDC69, CCDC71L, CCDC88A, CCDC93, CCIN, CCL4L2, CCM2, CCNDBP1, CCNG2, CCNH, CCNI, CCNY, CCPG1, CCR1, CCR2, CCR3, CCR7, CCZ1B, CD163, CD164, CD177, CD226, CD27, CD274, CD300A, CD300C, CD300E, CD302, CD36, CD38, CD40LG, CD44, CD53, CD55, CD58, CD59, CD63, CD82, CD8A, CDC27, CDC34, CDC40, CDC42EP3, CDC42SE1, CDC42SE2, CDIPT, CDK13, CDK19, CDK5R1, CDK7, CDKN1A, CDKN2D, CDS2, CEACAM1, CEACAM5, CEBPA, CEBPB, CEBPD, CEMIP2, CENPC, CEP170, CEP19, CEP290, CEP63, CEPT1, CERT1, CES1, CETN2, CFAP298, CFLAR, CGAS, CHIC2, CHID1, CHMP1B, CHMP2B, CHMP3, CHMP5, CHST2, CHUK, CHURC1, CIAPIN1, CISD2, CKLF, CKLF-CMTM1, CLASP2, CLCC1, CLEC10A, CLEC16A, CLEC18C, CLEC4A, CLEC4D, CLEC4E, CLEC5A, CLEC7A, CLIC1, CLIC3, CLINT1, CLIP1, CLIP4, CLK1, CLK3, CLK4, CLN6, CLPB, CLPTM1L, CLTC, CLU, CMTM1, CMTM2, CMTM5, CMTM6, CMTR1, CNBP, CNEP1R1, CNIH4, CNOT6L, CNOT8, CNPPD1, CNTRL, COLGALT1, COP1, COPB1, COPB2, COPS3, COPS5, COPS7A, COQ10B, COQ2, CORO1C, COX17, COX18, CPD, CPEB2, CPEB4, CPPED1, CPVL, CR1, CR1L, CRAT, CREB1, CREBRF, CREG1, CRISPLD2, CRK, CRKL, CRLF3, CSDE1, CSGALNACT1, CSK, CSNK1G3, CSRNP1, CST7, CTAGE1, CTBS, CTNNA1, CTNNBL1, CTSA, CTSB, CTSE, CTSS, CUL3, CUL4A, CUL4B, CUX1, CXCL1, CXCL16, CXorf38, CYB561A3, CYB5R3, CYB5R4, CYBC1, CYBRD1, CYFIP1, CYP1B1, CYP4F2, CYP4F3, CYRIA, CYRIB, CYTH4, CYTIP, DAB2, DAPK1, DAPK2, DAPP1, DCAF1, DCAF11, DCAF12, DCAF13, DCAF6, DCP2, DCPH1, DCTN2, DCTN4, DCTN6, DCUN1D1, DCUN1D5, DDAH2, DDB1, DDI2, DDX19A, DDX21, DDX5, DDX59, DDX60L, DECR1, DEF8, DEGS1, DENND10, DENND1A, DENND5A, DERL2, DESI1, DGAT2, DGKD, DGKZ, DHRS12, DHRS13, DHRS7, DHTKD1, DHX29, DHX36, DHX9, DIP2A, DIP2B, DISC1, DKC1, DLD, DLG1, DLST, DMTN, DMXL2, DNAAF11, DNAJA2, DNAJB2, DNAJC13, DNAJC3, DNASE1L1, DNTTIP1, DOCK5, DOK3, DPEP2, DPM2, DPP4, DPY19L3, DR1, DRAP1, DUS4L-BCAP29, DUSP1, DUSP22, DYNC1LI1, DYNC1LI2, DYNLT1, DYRK1B, DYSF, E2F4, EBLN2, EBPL, ECT2, EDEM2, EFHD2, EGLN1, EGLN2, EHBP1L1, EIF1, EIF1AX, EIF1B, EIF2AK1, EIF2B5, EIF3A, EIF3B, EIF4E3, EIF5A, ELF2, ELL2, ELOF1, ELP1, ELP3, EMC2, EMC3, ENOSF1, ENTPD1, EPB41, EPB41L3, EPB42, ERAL1, ERGIC2, ERLIN1, ERMP1, ERO1A, ERV3-1, ETS1, ETS2, EXOC6, EXOC8, EXOSC4, EXTL3, F11R, F13A1, F2RL1, F5, FAM117A, FAM120B, FAM204A, FAM217B, FAM234A, FAM32A, FAM53C, FAM8A1, FAR1, FAS, FAXDC2, FBXL13, FBXL20, FBXL3, FBXL5, FBXO38, FBXO7, FBXO9, FCAR, FCGR1A, FCGR2A, FCGR2B, FCGR2C, FCGRT, FCHO2, FCN1, FECH, FERRY3, FES, FEZ2, FFAR2, FGD4, FHIP2A, FHL1, FIG4, FKBP15, FKBP1C, FKBP5, FKBP8, FKTN, FLACC1, FLOT1, FLOT2, FNBP1, FNDC3B, FNIP1, FOS, FOSL2, FOXO3, FOXO4, FOXS1, FPGT, FPR1, FPR2, FRAT1, FRAT2, FTL, FUBP3, FUNDC2, FURIN, FUT7, FXR1, FYB1, G2E3, G3BP1, G3BP2, GAA, GABARAP, GABARAPL2, GADD45A, GADD45B, GALC, GALNT1, GALNT3, GALNT4, GAPT, GAPVD1, GAS7, GASK1B, GATA1, GBP3, GCA, GCC2, GCLC, GCLM, GDE1, GET1, GET3, GFI1B, GFM1, GFUS, GGNBP2, GID8, GK, GK2, GK3, GLA, GLG1, GLRX5, GLS, GLT1D1, GLTP, GLUL, GMCL1, GMCL2, GMFB, GMPPB, GMPR, GMPR2, GNA12, GNA13, GNAI3, GNAO1, GNAT2, GNB2, GNB4, GNG10, GNG5, GNG5B, GNGT2, GNL3L, GNRH2, GNS, GOLGA7, GOLGA8B, GOLM2, GON4L, GOSR1, GP1BB, GPAT3, GPBP1, GPCPD1, GPD2, GPR146, GPR155, GPR160, GPR27, GPR34, GPS2, GPSM2, GPSM3, GPX1, GPX2, GRAMD1A, GRB10, GRB2, GRINA, GSN, GSPT1, GSPT2, GSTO1, GTF2H2, GTF2IRD2B, GTPBP2, GUCD1, GUCY1B1, GUK1, GYG1, GYPA, GYPB, GYPC, GZMK, H2AC19, H2AC21, H2AC6, H2BC18, H2BC21, H2BC26, H3-3A, H3-3B, H3-5, H3-7, H3C10, H3C4, H4C15, H4C4, HACD4, HADHB, HAGH, HAL, HAPSTR1, HAUS4, HBG1, HBG2, HBP1, HBQ1, HCAR2, HCAR3, HCK, HCLS1, HDGF, HDGFL1, HDLBP, HEATR5B, HEBP2, HECTD3, HECTD4, HELZ, HEMGN, HERC3, HEXB, HGF, HHEX, HIGD1A, HIPK3, HK1, HK3, HLA-DOA, HLX, HMBS, HMGB2, HMGCR, HMOX1, HNMT, HNRNPH1, HNRNPR, HOXB2, HP, HPGD, HPR, HPS1, HPSE, HRH2, HSBP1, HSD17B11, HSDL2, HSF1, HSPA1A, HSPA6, HTATIP2, HYCC2, IDH1, IDI1, IER2, IER3, IFNAR1, IFNAR2, IFNGR1, IFNGR2, IFRD1, IGF1R, IGF2BP2, IGF2R, IGSF6, IKBIP, IL10RB, IL13RA1, IL15RA, IL18, IL18BP, IL18R1, IL18RAP, IL1B, IL1R1, IL1R2, IL1RAP, IL1RN, IL4R, IL6ST, IMPA1, IMPA2, IMPDH1, INPP4B, INPP5K, INTS2, INTS6, INTS8, IQGAP1, IRAG1, IRAG2, IRAK3, IRAK4, IRF2BPL, IRF3, IRF5, ISCA1, ISCU, ISY1, ITGA2B, ITGA4, ITGA6, ITGAM, ITGB3, ITPRID2, ITPRIP, ITSN2, IVD, IVNS1ABP, JAK2, JAK3, JAML, JMJD1C, JPT1, JSRP1, JUNB, KANSL1L, KAT14, KAT2B, KATNBL1, KBTBD2, KBTBD7, KCMF1, KCNE3, KCNJ2, KCTD12, KCTD15, KDM1B, KDM2B, KEL, KIAA0232, KIAA0513, KIAA0930, KIF13A, KIF1B, KIF22, KIF2A, KIF5B, KIN, KIR3DL2, KLF1, KLF5, KLF6, KLHL2, KLHL21, KLHL34, KLHL8, KLRG1, KMT2B, KPNA6, KPNB1, KREMEN1, KRT1, KRT23, KRTAP4-9, KSR1, KYNU, LACTB, LAMP2, LAMTOR3, LAMTOR5, LAPTM4A, LARP1, LAT2, LBR, LCP1, LDLRAP1, LGALS3, LIG4, LILRA4, LILRA5, LILRA6, LILRB3, LILRB4, LIMK2, LIMS1, LIMS4, LIPN, LITAF, LMBRD1, LMNB1, LMO2, LMO4, LONP2, LPAR2, LPAR6, LPCAT2, LPCAT3, LPGAT1, LPIN2, LRCH3, LRG1, LRIF1, LRIT2, LRP1, LRPAP1, LRRC37A3, LRRC4, LRRC70, LRRFIP1, LRRFIP2, LRRK2, LSM1, LSMEM1, LTA4H, LTB4R, LTBR, LY96, LYL1, LYN, LYPLA1, LYRM1, LYSMD2, MACF1, MACROH2A1, MAEA, MAF1, MAFB, MAK, MANBA, MANSC1, MAP1LC3B, MAP2K2, MAP2K3, MAP2K4, MAP2K7, MAP3K1, MAP3K2, MAP3K3, MAP3K7CL, MAP3K8, MAP4K4, MAP4K5, MAPK1, MAPK11, MAPK13, MAPK14, MAPK3, MAPKAPK2, MARCHF5, MARCHF6, MARCHF7, MARCHF8, MARCKS, MARCKSL1, MARF1, MARK3, MARS1, MAX, MBD4, MBD5, MBNL3, MBOAT2, MBP, MC3R, MCEMP1, MCL1, MCM3, MCMBP, MCOLN1, MCTP1, MCTP2, MDN1, ME2, MED11, MED7, MEF2A, MEFV, MEGF9, MEPCE, METTL9, MFSD1, MGAM, MGAM2, MGAT4A, MICAL2, MICU1, MID1IP1, MIEF2, MIER1, MILR1, MIMS2, MINDY1, MINDY3, MKLN1, MKNK1, MKRN1, MLKL, MLX, MMADHC, MMD, MMGT1, MMP9, MOB1A, MOB4, MORC3, MOSPD2, MPDU1, MPHOSPH9, MPIG6B, MPP1, MPP7, MPPE1, MPZL1, MPZL2, MPZL3, MRFAP1, MRPL40, MS4A14, MS4A6A, MS4A7, MSL1, MSL3, MSRB1, MT1A, MT1F, MT1G, MT1H, MT1HL1, MT1M, MT1X, MT2A, MTARC1, MTF1, MTFR1L, MTHFD1, MTHFD2, MTMR10, MTMR2, MTMR3, MTMR6, MTR, MTURN, MTX1, MTX3, MVP, MXD3, MXD4, MXI1, MYC, MYCBP, MYL4, MYL6, MYL9, MYLIP, MYO9A, MYOM2, NAA16, NAA25, NAB1, NABP1, NAIP, NANS, NAP1L4, NAPG, NARF, NBN, NBR1, NCBP2, NCF2, NCOA4, NDEL1, NDST2, NDUFAF3, NDUFAF7, NDUFB1, NDUFB3, NEDD4L, NEK1, NEK7, NELL2, NEU1, NF1, NFE2, NFE2L2, NFIL3, NFIX, NFKB1, NFKBIA, NFKBIZ, NFYA, NFYB, NGDN, NIBAN1, NIF3L1, NIN, NKTR, NLRC3, NLRC4, NLRP12, NLRP3, NME6, NMI, NOD2, NOP10, NPEPPS, NPIPB4, NPL, NPLOC4, NPRL3, NPTN, NQO2, NR2C2AP, NRBF2, NRDC, NRGN, NSFL1C, NSMAF, NSUN2, NT5C2, NT5C3A, NTAN1, NTHL1, NTN3, NUCLEOLIN, NUDT16, NUDT21, NUDT4, NUDT4B, NUFIP2, NUMB, NUP155, NUP160, NUP50, NUP58, NUP98, NUTF2P4, NXT2, OAT, OAZ1, OBP2A, ODC1, OPTN, OR2W3, OR52B6, OR52K2, OR5C1, ORC4, ORM1, ORM2, OS9, OSBP2, OSBPL11, OSBPL2, OSBPL8, OSER1, OSGIN2, OST4, OSTC, OSTF1, OSTM1, OTULINL, P4HA1, PA2G4, PABPC4, PACSIN2, PADI4, PANK2, PARN, PARP8, PBRM1, PCBP1, PCBP2, PCGF5, PCM1, PCMT1, PCNX1, PCNX2, PCSK1N, PCYT1A, PDCD10, PDCD4, PDE4DIP, PDIA3, PDK3, PDK4, PDLIM7, PDPR, PDS5A, PDXK, PDZK1IP1, PELI1, PEX12, PF4, PF4V1, PFKFB2, PFKFB3, PFKFB4, PGAM4, PGAP2, PGD, PGK1, PGM2, PGRMC1, PGS1, PHC2, PHF1, PHF20L1, PHF21A, PHKA2, PHKB, PHLPP2, PHTF1, PI4KB, PIAS2, PICALM, PIGA, PIGB, PIGS, PIGX, PIK3AP1, PIK3CA, PIK3IP1, PIK3R1, PIK3R2, PIM1, PINK1, PIP4K2A, PIP4P2, PIP5K1A, PITHD1, PITPNA, PITPNB, PJA2, PKM, PKN2, PKNOX1, PLB1, PLBD1, PLCG1, PLEK2, PLEKHO2, PLIN3, PLK3, PLSCR1, PLXDC1, PLXDC2, PLXNC1, PMF1, PMF1-BGLAP, PNP, PNPLA2, PNPLA6, PNPLA8, POC1B, POLDIP2, POLK, POLL, POLR1D, POLR3E, POLRMT, POMP, POR, POT1, PPBP, PPDPF, PPID, PPM1A, PPM1D, PPM1F, PPM1M, PPP1R12A, PPP1R15A, PPP1R15B, PPP1R21, PPP1R35, PPP1R3B, PPP1R3D, PPP2CA, PPP2R2A, PPP2R3C, PPP2R5A, PPP2R5B, PPP3CA, PPP4R1, PPP5C, PPP6R1, PRCP, PRDX2, PRDX3, PRDX5, PRDX6, PRKAR2B, PRKCD, PRMT5, PROK2, PRPF38B, PRPF4, PRPS1, PRR13, PRR3, PRUNE1, PSEN1, PSMC6, PSMD2, PSMD9, PSME4, PSMF1, PSTPIP2, PTAR1, PTEN, PTGS1, PTGS2, PTP4A1, PTP4A3, PTPA, PTPN1, PTPN12, PTPN2, PTPRE, PTPRJ, PTTG1IP, PXK, PYGL, QKI, QPCT, R3HDM4, RAB11A, RAB11B, RAB11FIP1, RAB18, RAB1A, RAB24, RAB27A, RAB2A, RAB2B, RAB31, RAB5IF, RAB6A, RAB6D, RAB8B, RABGEF1, RABGGTB, RAD23A, RAD23B, RAF1, RALB, RALBP1, RALGAPA2, RANBP10, RAP1A, RAP1B, RAP1GAP, RAP2C, RASA2, RASSF2, RB1, RB1CC1, RBAK, RBL2, RBM38, RBM47, RBMS1, RBPJ, RBX1, RC3H1, RCAN3, RCBTB2, RCOR3, REL, RELL1, RELT, RER1, RETN, RETREG2, REXO2, RFC1, RGCC, RGL2, RGS10, RGS18, RGS2, RHBDD1, RHOH, RHOQ, RHOT1, RILP, RIOK3, RIPOR2, RIT1, RLIM, RMC1, RMI1, RMP64, RNASE2, RNASEL, RNF10, RNF11, RNF123, RNF13, RNF14, RNF141, RNF145, RNF146, RNF149, RNF187, RNF24, RNFT1, RNPC3, RNPEP, ROCK1, ROGDI, ROPN1L, RPA1, RPGR, RPL26L1, RRAGC, RRM1, RRM2B, RSBN1, RSBN1L, RSRC2, RSRP1, RSU1, RTF2, RTN3, RTN4, RUBCNL, RUFY1, RUNDC3A, RXRB, S100A12, S100A4, S100A6, S100A8, S100A9, S100P, S1PR4, SAG, SAMD8, SAMHD1, SAMSN1, SAP30L, SAT1, SBF2, SBNO2, SCAMP1, SCLT1, SCPEP1, SCX, SCYL2, SDCBP, SDF2, SEC14L1, SEC23B, SEC62, SEH1L, SELENBP1, SELENOK, SELENOT, SELP, SEMA4B, SEPTIN5, SERF2, SERINC1, SERINC5, SERPINB1, SERPINB6, SERPINB8, SESN3, SF3B6, SFR1, SFT2D1, SFT2D2, SFXN5, SGTA, SH3BGRL, SH3BP5L, SH3GLB1, SHISA8, SHOC2, SHTN1, SIAH2, SIPA1L2, SIRPD, SIRT2, SKA3, SKAP2, SKIL, SLA, SLC11A1, SLC12A6, SLC12A9, SLC14A1, SLC15A4, SLC16A3, SLC16A6, SLC1A5, SLC22A1, SLC22A4, SLC24A4, SLC25A24, SLC25A32, SLC25A37, SLC25A38, SLC25A39, SLC25A40, SLC25A44, SLC26A8, SLC2A1, SLC2A14, SLC2A3, SLC31A1, SLC31A2, SLC35A1, SLC35A5, SLC36A1, SLC36A4, SLC37A3, SLC38A5, SLC39A1, SLC40A1, SLC43A1, SLC46A3, SLC48A1, SLC49A4, SLC4A1, SLC4A2, SLC4A7, SLC6A6, SLC6A8, SLC6A9, SLC7A5, SLC9A8, SLC9D1, SLCO4C1, SLFN13, SLFN5, SLK, SLMAP, SLPI, SLU7, SMAP2, SMARCAL1, SMARCD3, SMIM24, SMIM26, SMOX, SMPDL3A, SNCA, SNX1, SNX10, SNX11, SNX13, SNX18, SNX27, SNX3, SNX6, SOAT1, SOCS3, SOCS4, SORL1, SORT1, SOS2, SP3, SPAG9, SPARC, SPART, SPAST, SPATA13, SPECC1, SPECC1L, SPEN, SPI1, SPOPL, SPPL2A, SPRR2F, SPTB, SPTBN1, SPTLC1, SPTLC2, SQOR, SQSTM1, SRA1, SREK1, SRGN, SRPK1, SRRD, SRSF8, SRXN1, SSH1, SSH2, ST13, ST3GAL1, ST3GAL4, ST3GAL6, ST6GALNAC4, ST8SIA4, STAB1, STAG1, STAG2, STAM2, STARD10, STARD3NL, STAT3, STAT5B, STAU1, STEAP4, STIL, STK11, STK24, STK38L, STMP1, STOML2, STRADB, STRIP1, STRN, STX10, STX11, STX12, STX17, STX3, STX7, STXBP2, STXBP3, STXBP5, SULT1B1, SUMO1, SUMO4, SUPT4H1, SVIL, SYCP2, SYF2, SYK, SYNCRIP, SYNJ1, SYPL1, TAB2, TAB3, TAF1D, TAGLN2, TAL1, TALDO1, TAMM41, TANGO2, TANK, TARDBP, TARS2, TASL, TATDN2, TAX1BP1, TBC1D1, TBC1D14, TBC1D2, TBC1D23, TBCD, TBCEL, TBK1, TBXAS1, TC2N, TCAIM, TCF7L2, TDP2, TECPR2, TENT5C, TESC, TFAM, TFDP1, TFDP3, TFE3, TFEC, TGM2, TGS1, THADA, THAP5, THAP7, THBD, THOC5, THUMPD1, TIFA, TIMM23B, TIPARP, TIPE2, TIPRL, TK2, TLR1, TLR10, TLR2, TLR4, TLR5, TLR6, TLR8, TM6SF1, TMBIM1, TMBIM4, TMCC1, TMED5, TMEM11, TMEM126B, TMEM140, TMEM144, TMEM150B, TMEM154, TMEM165, TMEM167A, TMEM167B, TMEM18, TMEM208, TMEM222, TMEM256, TMEM260, TMEM33, TMEM41A, TMEM63B, TMEM70, TMEM71, TMEM86B, TMEM87B, TMEM88, TMOD1, TMOD2, TMPPE, TMT1A, TMX1, TMX4, TNFAIP6, TNFAIP8, TNFRSF10B, TNFRSF10C, TNFSF10, TNFSF13B, TNIP1, TNPO3, TNS1, TOLLIP, TOM1, TOP1, TOPORS, TP53I11, TP53INP1, TPD52L2, TPGS2, TPM4, TRAK2, TRAPPC2, TRAPPC5, TRAPPC6B, TRAPPC8, TREM1, TREML1, TRIB1, TRIM10, TRIM23, TRIM24, TRIM25, TRIM27, TRIM58, TRIM69, TRIP12, TRIP4, TRIQK, TRMT1L, TRPM6, TSC22D1, TSC22D3, TSEN34, TSG101, TSNAX, TSPAN2, TSPAN5, TSPO, TTC12, TTC21B, TTC32, TTI2, TUBA8, TUBB1, TUBB2A, TUBB2B, TUBB4A, TUBB4B, TUT7, TWF2, TXLNA, TXN, TXNDC11, TXNRD1, U2AF1, UBA3, UBA5, UBA52, UBALD2, UBAP2, UBB, UBE2D1, UBE2D3, UBE2F, UBE2G2, UBE2H, UBE2I, UBE2J1, UBE2M, UBE2O, UBE2V1, UBE2W, UBE3B, UBE3C, UBN1, UBP1, UBQLN1, UBTF, UBXN11, UBXN2B, UBXN6, UEVLD, UGCG, UGP2, UIMC1, ULK1, UNC119, UPP1, UQCC1, URGCP, UROD, USF1, USP1, USP14, USP15, USP20, USP21, USP24, USP3, USP32, USP38, USP4, USP47, USP8, UTP15, UTRN, VAMP1, VAMP3, VAPA, VASP, VAV1, VAV3, VCAN, VCF1, VCL, VDR, VIM, VMP1, VNN1, VNN2, VPS13A, VPS13C, VPS13D, VPS28, VPS29, VPS33A, VPS8, VSIG4, VSTM1, VTA1, VTI1B, WASF2, WASHC4, WBP2, WDFY1, WDFY3, WDR11, WDR26, WDR3, WDR33, WDR45, WDR73, WDR76, WIPI1, WIPI2, WLS, WNK1, WSB1, XPO6, XPO7, XRCC1, XRN2, XRRA1, YBX2, YBX3, YIF1B, YIPF1, YIPF2, YIPF4, YIPF6, YKT6, YOD1, YPEL3, YPEL5, YWHAB, YWHAH, YY1AP1, ZBED11, ZBED6, ZBTB18, ZBTB21, ZC3HAV1, ZCCHC9, ZDHHC17, ZDHHC19, ZDHHC2, ZDHHC20, ZDHHC7, ZER1, ZFAND2A, ZFAND6, ZFYVE16, ZKSCAN1, ZMPSTE24, ZMYM6, ZNF106, ZNF112, ZNF117, ZNF12, ZNF143, ZNF148, ZNF185, ZNF189, ZNF225, ZNF230, ZNF267, ZNF276, ZNF281, ZNF337, ZNF33A, ZNF346, ZNF350, ZNF383, ZNF396, ZNF438, ZNF586, ZNF606, ZNF649, ZNF66, ZNF701, ZNF805, ZNF827, ZNF844, ZRANB1
Column: NIHMS1871387-supplement-4.xlsx-8_Module_Gene_Assignment-STable_8_Genes_Assigned_to_WGCNA_Modules_Significant_to_Group
Caption: genes was 774 genes (Deep ICH DEGs; hereafter called DeepPerGene) (Fig. 1A; SFigure 2A; **STable 1A**)

Paper: PMC10019834 (part 1 of 2)
